Paper: PMC9797994
Gene lists read by software from the paper's tables and supplementary files (Rummagene). Names were converted to human gene symbols, whatever the organism studied; row order is not kept.

Column: Table_1.docx-0-Antibody_Target
Caption: 15 minutes. Subsequently, cells were stained with the titrated fluorophore-conjugated primary antibody cocktail ( **Table S1**)  Flow cytometry primary antibody and fluorophore conjugates  Click here for additional data file
Genes (7): CD14, CEACAM8, FUT4, ITGA2B, MME, MPO, PTPRC
